Source: Rummagene, which extracts columns of genes from supplementary tables. Genes are given as human symbols even where the study used another organism, and not in the table's order.

Genes (7): CLOCK CRY1 CRY2 PER3 PER2 PER1 ZBTB20
Column: 41598_2023_Article_49644.nxml--Significant_Clock_Genes

Paper: PMC10724169
